Source: Rummagene, which extracts columns of genes from supplementary tables. Genes are given as human symbols even where the study used another organism, and not in the table's order.

Genes (5): NLRP3, CNPY3, BRD4, ZDHHC1, AIM2
Column: jir-17-9567.nxml-Table_2-Target

Paper: PMC11600921
